Paper: PMC9645419
Source: Rummagene, which extracts columns of genes from supplementary tables. Genes are given as human symbols even where the study used another organism, and not in the table's order.

Column: SC-013-D2SC04041G-s002.xlsx-Fig_5_Site_selectivity-C_X_position; SC-013-D2SC04041G-s002.xlsx-Fig_10_prediction-C_X_position
Genes (5): C6, C3, C5, C4A, C2

Column: SC-013-D2SC04041G-s002.xlsx-Fig_11_prediction-C_X_position
Genes (6): C3, C6, C2, C7, C5, C4A
